Paper: PMC12021085
Source: Rummagene, which extracts columns of genes from supplementary tables. Genes are given as human symbols even where the study used another organism, and not in the table's order.

Column: ADVS-12-2406230-s001.pdf-0-Residue; ADVS-12-2406230-s001.pdf-3-Residue; ADVS-12-2406230-s001.pdf-5-Residue
Genes (11): BAG6 C12orf57 C3orf18 C4A C5 CD1A CD6 MSH5 PPT2 PRB3 SLC46A1
